Paper: PMC8898796
Source: Rummagene, which extracts columns of genes from supplementary tables. Genes are given as human symbols even where the study used another organism, and not in the table's order.

Column: ECAM2022-4932153.nxml--Key_proteins
Caption: The affinity binding energies between the target proteins and the bioactive compounds were calculated (**Table 4**)  Results of molecular docking between key proteins and bioactive compounds in JSKCCND1CXCL8FOSJUNMAPK3MMP9MYC
Genes (7): MMP9, JUN, CXCL8, FOS, MYC, CCND1, MAPK3
